Paper: PMC6823358
Source: Rummagene, which extracts columns of genes from supplementary tables. Genes are given as human symbols even where the study used another organism, and not in the table's order.

Column: 41467_2019_12985_MOESM7_ESM.xlsx-Suppl_Data_4-Supplemental_Data_4_Genes_in_the_Target_Panel
Caption: We designed custom panels, CS-A (**4**)  Supplementary Data 4
Genes (592): ABCC9 ABL1 ACTG1 ACVR1B ACVR2A ADGRA2 AGO2 AJUBA AKAP1 AKT1 AKT2 AKT3 ALK ALKBH2 ALKBH3 ALPK2 AMER1 AMOT AMY2B ANKRD30B APC APEX1 APEX2 APOBEC1 APOBEC2 APOBEC3A APOBEC3C APOBEC3D APOBEC3F APOBEC3G APOBEC3H APOBEC4 APTX AR ARAF ARFRP1 ARHGAP35 ARHGAP45 ARID1A ARID1B ARID2 ARID5B ASXL1 ASXL2 ATM ATR ATRIP ATRX AURKA AURKB AURKC AXIN2 AXL B2M B4GALT3 BAP1 BARD1 BAZ1B BCL2 BCL2L1 BCL2L11 BCL2L2 BCL6 BCL7A BCL9 BCOR BCORL1 BCR BLM BMPR2 BRAF BRCA1 BRCA2 BRIP1 BTK BUB1B CACNA2D2 CARD11 CASP8 CBFB CBL CCN6 CCND1 CCND2 CCND3 CCNE1 CCNH CD79A CD79B CDC7 CDC73 CDH1 CDH19 CDH7 CDK1 CDK12 CDK15 CDK17 CDK19 CDK4 CDK6 CDK7 CDK8 CDKN1A CDKN1B CDKN2A CDKN2B CDKN2C CEBPA CHD4 CHEK1 CHEK2 CHN1 CHN2 CIC CILK1 CMTR2 COL11A1 COL2A1 COL4A5 COL4A6 CPM CREBBP CRHR1 CRKL CRLF2 CSDE1 CSF1R CSMD3 CSNK1D CSNK1E CSNK1G2 CSTF1 CTCF CTNNA1 CTNNB1 CUL1 CUX1 CXCL14 CYLC1 CYP4X1 DAXX DCLRE1A DCLRE1B DCLRE1C DDB1 DDB2 DDIT3 DDR2 DLC1 DLX5 DNMT3A DOT1L EGFR EGR3 EHF EIF4A2 ELF3 EME1 EME2 EP300 EPC1 EPHA1 EPHA3 EPHA5 EPHB1 EPHB6 EPPK1 ERBB2 ERBB3 ERBB4 ERCC1 ERCC2 ERCC3 ERCC4 ERCC5 ERCC6 ERCC8 ERG ESR1 ETV1 ETV4 ETV5 ETV6 EWSR1 EXO1 EYA2 EZH2 FAM135B FAM13A FAM13B FAM9A FANCA FANCB FANCC FANCD2 FANCE FANCF FANCG FANCI FANCL FAT1 FAT3 FBXW7 FBXW8 FBXW9 FEN1 FGF10 FGF14 FGF19 FGF23 FGF3 FGF4 FGF6 FGFR1 FGFR2 FGFR3 FGFR4 FH FLT1 FLT3 FLT4 FOXA1 FOXA2 FOXL2 FOXO1 FUS FZD3 GABRA6 GADD45GIP1 GATA1 GATA2 GATA3 GID4 GIGYF2 GLI1 GMIP GNA11 GNA13 GNAQ GNAS GNG5 GRIN2A GSK3A GSK3B GTF2H1 GTF2H2 GTF2H3 GTF2H4 GTF2H5 H1-10 H1-2 H2AC17 H2BC5 H3-3A H3-5 HDAC7 HGF HHIP HIF1A HLA-A HMGA1 HMGA2 HNF1A HOXA7 HPD HRAS HUS1 IDH1 IDH2 IGF1R IKBKE IKZF1 IL7R INHBA INPP4A INPPL1 IRF4 IRS2 JAG1 JAK1 JAK2 JAK3 JAZF1 JUN KAT6A KAT6B KCNMB3 KDM4B KDM5A KDM5C KDM6A KDR KEAP1 KIF12 KIT KLHL4 KLHL6 KMT2A KMT2B KMT2C KMT2D KRAS LARP4B LIFR LIG1 LIG3 LIG4 LIMCH1 LPP LRP1B LRRK2 LTK MAN2B1 MAP2K1 MAP2K2 MAP2K4 MAP2K6 MAP3K1 MAP3K13 MAP3K2 MAP3K4 MAP3K7 MAP4K3 MAPK14 MAPK8 MAPK8IP1 MAPT MBD2 MBD4 MBTD1 MCL1 MDC1 MDM2 MDM4 MECOM MED12 MED13L MEF2B MEN1 MET METTL14 MGA MGMT MITF MKI67 MLANA MLH1 MLH3 MMS19 MNAT1 MORC4 MPG MPL MRE11 MSH2 MSH3 MSH4 MSH5 MSH6 MTOR MUS81 MUTYH MYC MYCL MYCN MYD88 MYOD1 NAV3 NBN NCAN NCOA1 NCOA2 NCOA3 NCOR1 NEIL1 NEIL2 NEIL3 NF1 NF2 NFE2L2 NFE2L3 NFKBIA NHEJ1 NKAP NKX2-1 NOTCH1 NOTCH2 NPM1 NR4A3 NRAS NSD1 NTHL1 NTRK1 NTRK2 NTRK3 NUP93 NXF2 NXNL2 OGG1 OPHN1 PAK3 PALB2 PARP1 PARP2 PAX3 PAX5 PAX7 PAX8 PBRM1 PCBP1 PCNA PDGFRA PDGFRB PDK1 PDPK1 PGR PHF1 PHF5A PHF6 PHLPP1 PHLPP2 PIK3CA PIK3CG PIK3R1 PIK3R2 PLA2G2E PMS1 PMS2 PNKP PNN POLB POLD1 POLDIP2 POLE POLH POLI POLK POLL POLM POLN POLQ PPM1D PPP2R1A PRB2 PRDM1 PRKAR1A PRKDC PRPF18 PRX PSMB9 PTCH1 PTEN PTPN11 PTPN14 RAD1 RAD17 RAD18 RAD21 RAD23A RAD23B RAD50 RAD51 RAD51B RAD52 RAD9A RAF1 RARA RASA1 RB1 RBM10 RBMX RET REV1 REV3L RICTOR RNF41 RNF43 ROS1 RPA1 RPF1 RPL14 RPL22 RPL5 RPTOR RRAS2 RUNX1 RUNX2 RYR2 SACS SERINC3 SESN3 SETBP1 SETD2 SF3B1 SGK1 SH3BP1 SIN3A SLC2A10 SLC9C2 SMAD2 SMAD4 SMARCA4 SMARCB1 SMC1A SMC3 SMO SMTNL2 SMUG1 SOCS1 SOX10 SOX17 SOX2 SOX9 SPEN SPOP SPRR2E SPTA1 SRC SRGAP1 SRGAP2 SRGAP3 SRP68 STAG2 STARD13 STARD8 STAT4 STK10 STK11 STK33 STK38 STK38L SUCLG2 SUFU SUZ12 TAF1 TAF15 TAGAP TBL1XR1 TBX3 TDG TEC TENT5C TERT TET2 TGFBR2 TIE1 TLR4 TMPRSS2 TNFAIP3 TNFAIP6 TNFRSF14 TNK1 TNK2 TOP1 TOPBP1 TP53 TRIM16 TRRAP TSC1 TSC2 TSHR TSHZ2 TSHZ3 TSPAN11 TSPYL2 U2AF1 UBE2NL UNG USH2A USP36 USP9X VEZF1 VHL WRN WT1 XPA XPC XPO1 XRCC1 XRCC4 XRCC5 XRCC6 YEATS4 YWHAE ZFHX3 ZMYND8 ZNF217 ZNF703 ZNF770 ZNHIT1 ZNRF3
